Paper: PMC11453023
Source: Rummagene, which extracts columns of genes from supplementary tables. Genes are given as human symbols even where the study used another organism, and not in the table's order.

Column: 12951_2024_Article_2882.nxml-Table_2-Biomarkers
Genes (14): MET, PHF20, HK3, ERBB2, ARHGAP30, PDGFRA, CD276, ARHGAP9, PLB1, ARPC1B, WT1, KLRK1, CLEC7A, MAN2B1
